Paper: PMC6382924
Source: Rummagene, which extracts columns of genes from supplementary tables. Genes are given as human symbols even where the study used another organism, and not in the table's order.

Column: CAM4-8-712.nxml--Gene
Caption: Differential analyses on NPC‐related chips GSE13597 and GSE1**2**  The NPC‐related known genes (Top 10)TP53CDKN2ACCND1PIK3CAMMP2PTENCLCN3ERCC1KRASERBB2
Genes (10): ERCC1 MMP2 CCND1 PTEN CDKN2A KRAS TP53 CLCN3 PIK3CA ERBB2
